Paper: PMC9463785
Source: Rummagene, which extracts columns of genes from supplementary tables. Genes are given as human symbols even where the study used another organism, and not in the table's order.

Column: 13020_2022_Article_663.nxml--GENE
Caption: on affinity < − 5 kcal/mol, we obtained 27 pairs of docking results (Table **4**)  Molecular docking resultsMAPK3JUNNOS2TNFBCL2TP53CASP3
Genes (7): TP53, MAPK3, CASP3, JUN, NOS2, BCL2, TNF
